Paper: PMC9674829
Source: Rummagene, which extracts columns of genes from supplementary tables. Genes are given as human symbols even where the study used another organism, and not in the table's order.

Column: 41467_2022_34775_MOESM3_ESM.xlsx-Figure_5-Unnamed_0
Genes (19): ACTB CDKN1A CENPA CGAS COL1A1 COL3A1 FGF1 FGF2 HAS2 IFNA1 IFNB1 IL1A IL1B IL6 NOX4 TGFB1 TNF VCAM1 VEGFA
